Gene lists read by software from the paper's tables and supplementary files (Rummagene). Names were converted to human gene symbols, whatever the organism studied; row order is not kept.

Genes (11): AR, CYP11A1, CYP19A1, ESR1, ESR2, ESRRG, NR3C1, OPRM1, PGR, THRB, TOP2A
Column: ftox-05-1147608.pdf-11-Unnamed_1

Paper: PMC10333489
